Paper: PMC8421377
Gene lists read by software from the paper's tables and supplementary files (Rummagene). Names were converted to human gene symbols, whatever the organism studied; row order is not kept.

Column: 41467_2021_25618_MOESM5_ESM.xlsx-Genes_Exons_Function-GeneName
Caption: fusion isoforms of different TFE3-tRCC subtypes were highly heterogeneous (Fig. 1C and Supplementary Data **2**)  Supplementary Data 2
Genes (10): ASPSCR1, FUBP1, MED15, NONO, PRCC, RBM10, SETD1B, SFPQ, TFE3, ZC3H4

Column: 41467_2021_25618_MOESM5_ESM.xlsx-TFE3_Fusion_Function_Annotation-LeftGene
Caption: fusion isoforms of different TFE3-tRCC subtypes were highly heterogeneous (Fig. 1C and Supplementary Data **2**)  Supplementary Data 2
Genes (9): ASPSCR1, FUBP1, MED15, NONO, PRCC, RBM10, SETD1B, SFPQ, ZC3H4

Column: 41467_2021_25618_MOESM6_ESM.xlsx-Somatic_mutations-Gene
Caption: WES was performed on 5**3**  Supplementary Data 3
Genes (1409): A1BG, AAGAB, AAK1, ABCA1, ABCA12, ABCA13, ABCA3, ABCA4, ABCA8, ABCB1, ABCB8, ABCB9, ABCC12, ABCC9, ABHD16B, ABI3, ABI3BP, ABL1, ABLIM1, ACCSL, ACOD1, ACSBG2, ACTN1, ACTR10, ADAM11, ADAM23, ADAM28, ADAMTS3, ADAMTS7, ADARB2, ADGB, ADGRA1, ADGRB3, ADGRG4, ADGRV1, ADSS1, AFAP1, AFMID, AGAP1, AGPS, AGT, AHDC1, AHNAK2, AHR, AJUBA, AKAP13, AKAP6, AKAP8, ALDH9A1, ALKAL1, ALKBH2, ALKBH3, ALMS1, ALPP, AMOT, ANAPC1, ANAPC2, ANGPT4, ANHX, ANKH, ANKIB1, ANKRD12, ANKRD16, ANKRD18B, ANKRD23, ANKRD30A, ANKRD35, ANO6, ANXA11, ANXA9, AOC3, AOPEP, AP1G1, APBA1, APLP2, APOBR, APOL6, AQP1, AQP12A, ARAF, ARHGAP17, ARHGAP20, ARHGAP35, ARHGAP45, ARHGAP6, ARHGEF1, ARHGEF10L, ARHGEF11, ARHGEF15, ARHGEF17, ARHGEF28, ARID1A, ARL13A, ARMC5, ARMH4, ARPP21, ARRDC3, ARSG, ARVCF, ASAP3, ASB10, ASB2, ASB6, ASCL3, ASH1L, ASPM, ASTN1, ASTN2, ATCAY, ATF7IP, ATP10B, ATP1A3, ATP1B4, ATP5MF-PTCD1, ATP6AP1, ATP8B2, ATR, ATRN, AURKB, AVL9, AVPR1A, AXDND1, AXL, B3GAT2, BCL11A, BCO1, BHMT, BLM, BLTP2, BLTP3B, BMP15, BNC2, BOD1L2, BPIFA3, BPIFB3, BPIFB4, BPTF, BRCA2, BRD10, BRI3BP, BRINP3, BRIP1, BTAF1, BTBD16, BTBD17, BTK, BTN3A1, C11orf21, C11orf68, C12orf42, C1orf94, C2orf81, C6orf89, C8A, C8orf34, CA5A, CA5B, CACNA1A, CACNA1B, CACNA1C, CAMKK2, CAMSAP1, CAMSAP2, CANX, CAPN13, CAPN2, CAPN6, CAPRIN2, CARD14, CASP10, CASS4, CASZ1, CAT, CATSPER1, CATSPERG, CBARP, CBR3, CBX8, CC2D1B, CCAR2, CCDC148, CCDC158, CCDC166, CCDC175, CCDC33, CCDC74A, CCDC88C, CCN4, CCNB1, CCNB3, CCNL2, CCNO, CCR10, CD109, CD163, CD1C, CD34, CDC45, CDCA7, CDH1, CDH18, CDH20, CDH8, CDK12, CDK14, CDKL5, CDKN2C, CDON, CDRT15L2, CDYL2, CEACAM1, CEACAM6, CEL, CELSR1, CENPE, CEP112, CEP120, CEP170B, CEP290, CEP295, CEP57, CEP85, CES1, CFAP418, CFAP44, CFAP46, CFAP47, CHD1, CHD3, CHD5, CHFR, CHPF, CHRAC1, CHRM1, CHRM2, CHRNA9, CHST2, CLASP1, CLASP2, CLCNKB, CLDN19, CLEC2L, CLEC9A, CLGN, CLHC1, CLIP2, CLOCK, CLPS, CLPTM1L, CLSTN2, CMTR1, CNBD1, CNKSR3, CNOT1, CNTN1, CNTN5, COL10A1, COL13A1, COL16A1, COL17A1, COL21A1, COL22A1, COL24A1, COL27A1, COL5A3, COL6A3, COL6A5, COL9A1, CORO7, CPNE3, CPXCR1, CRB1, CREBL2, CREBZF, CREG2, CRISP3, CRTAC1, CSDC2, CSMD1, CSN3, CSPG4, CST9L, CTCF, CTH, CTIF, CTNND2, CTSW, CUBN, CUX1, CUZD1, CWF19L2, CWH43, CXCL16, CYB561D2, CYB5B, CYLC1, CYP11A1, CYP26C1, CYP2A6, CYP2J2, CYP4F11, CYP4F22, CYP4X1, CYP7A1, CYTH4, CZIB, DAGLB, DCAF12, DCHS1, DCHS2, DCLK3, DCT, DCX, DDHD1, DDIT4L, DDX21, DDX41, DDX5, DENND5A, DGCR2, DGKH, DGKI, DHX33, DHX57, DIAPH2, DISP1, DLC1, DLGAP3, DLGAP5, DMAC2L, DMD, DNAAF11, DNAAF4, DNAH10, DNAH11, DNAH12, DNAH14, DNAH17, DNAH5, DNAH7, DNAH8, DNAH9, DNAI1, DNAI3, DNAJB1, DNAJC10, DNHD1, DNMT3B, DOCK10, DOCK3, DOCK7, DOCK9, DOK3, DOK5, DOLPP1, DOP1A, DPP3, DPY19L3, DRC1, DRC7, DRP2, DSCAM, DSCAML1, DSG3, DST, DTNB, DTX3, DUOX1, DUSP12, DUSP8, DYNC2H1, E2F7, EBI3, EDRF1, EEA1, EEF1D, EFCAB11, EFCAB14, EFCAB5, EFNA2, EFNB3, EGFR, EGLN2, EGR2, EHBP1L1, EHD2, EIF2B5, EIF3M, ELAVL2, EMB, EN2, ENOX2, ENPP2, EPHA1, EPHA4, EPHA5, EPHA6, EPHA7, EPPK1, EPRS1, EPYC, ERC1, ERCC2, ERCC6L, ERI2, ERICH6B, ERN1, ESCO2, ESPL1, ESRP2, ETF1, EVPL, EXOC2, EXOC3, EXOC3L2, EXPH5, F5, F8, F9, FAAH, FAF1, FAM114A2, FAM169A, FAM170B, FAM186A, FAM194C, FAM47A, FAM53B, FANCL, FARP2, FAT1, FAT3, FBLN7, FBN2, FBN3, FBXO25, FBXO45, FBXW12, FCAMR, FCER1A, FCHO1, FCRL3, FES, FFAR2, FGD4, FGD6, FGF22, FGF3, FGFR1, FGFR3, FGFRL1, FGGY, FH, FHIP2A, FHL1, FIP1L1, FLNB, FMN2, FN1, FNDC1, FNDC3A, FNIP1, FNIP2, FOXE1, FOXE3, FOXL2, FOXO3, FOXO6, FRAS1, FRMPD2, FRMPD3, FRMPD4, FRRS1, FSIP2, FTSJ1, GABRA4, GAL3ST3, GAP43, GARIN4, GARIN5B, GAS2L2, GAS7, GATA2, GBP5, GCM2, GDA, GDF3, GDI1, GDPD4, GEMIN7, GGH, GIMAP4, GIMAP8, GJA8, GLB1, GMEB1, GNA14, GNAS, GNAZ, GNG4, GOLGA3, GOLGA6L2, GPATCH3, GPR101, GPR148, GPR149, GPR15, GPR155, GPR162, GPR174, GPR20, GPR78, GPR83, GPRIN3, GPT2, GRAMD1B, GRIA1, GRIA2, GRIA4, GRIK3, GRIN2A, GRM3, GSG1L, GSTK1, GTF2B, GTF3C3, GTSE1, GTSF1L, GXYLT1, H2BC1, H4C5, HACL1, HAGHL, HARS2, HAS1, HCN2, HCN4, HDAC11, HDHD3, HDHD5, HDLBP, HDX, HEATR9, HECW1, HELZ, HERC1, HES6, HEXIM1, HGD, HHAT, HHIPL2, HIVEP1, HIVEP2, HNF1A, HOOK3, HOXB6, HPDL, HRC, HRG, HS3ST2, HSP90AA1, HTATSF1, HTR1E, HUWE1, HYDIN, ICA1, ICAM5, IDI2, IFFO2, IFIH1, IFNA7, IFNE, IFT80, IGFN1, IKBKE, IKZF1, IKZF3, IL17RA, IL18RAP, IL36A, IMPG1, INO80, INSRR, INVS, IPO5, IPPK, IQCF3, IRAG1, IRAK2, IRF2BP1, IRF7, IRGC, ISY1, ITGA2B, ITGA3, ITGA4, ITGAD, ITGB3, ITGB7, ITGB8, ITIH5, ITPKB, ITPRID1, ITPRID2, JAK2, JAKMIP2, JPH1, KALRN, KAT6B, KATNAL2, KATNB1, KBTBD11, KBTBD4, KCNB1, KCNB2, KCNC4, KCNG4, KCNH1, KCNH7, KCNJ13, KCNK3, KCNMB4, KDM4A, KDM6A, KDM6B, KDM7A, KEAP1, KIAA1210, KIAA1549, KICS2, KIDINS220, KIF13A, KIF1A, KIF1C, KIF26B, KIF7, KIR3DL1, KLC2, KLHDC1, KLHL15, KLHL32, KLHL7, KLK13, KMT2E, KNDC1, KNL1, KRABD3, KRABD5, KRT38, KRT79, KRT84, KRT85, KRTAP5-11, LAMB4, LAMC1, LAPTM5, LARP4B, LARP6, LAT, LBP, LCMT2, LCOR, LEMD1, LEP, LGI1, LGI3, LGI4, LGR5, LIPA, LIPI, LLGL1, LLGL2, LMTK1, LOXHD1, LPAR1, LRBA, LRIF1, LRP2, LRP4, LRPPRC, LRRC18, LRRC24, LRRC4B, LRRC73, LRRK1, LRRK2, LRRN3, LRWD1, LTBP1, LUM, M6PR, MACF1, MADD, MAG, MAGEA4, MAGEB10, MAGEB16, MAOB, MAP3K20, MAP3K21, MAP4K1, MAP4K5, MAP7D1, MAPK11, MAPK8IP3, MARCHF3, MAX, MBD3, MBTD1, MCM2, MCM7, MCRIP2, MDH1B, MED12, MED16, MEGF10, MEI1, MEPCE, MERTK, METTL18, METTL4, MEX3D, MGAT1, MIA2, MIB1, MICAL3, MKI67, MKNK1, MLF1, MLIP, MMEL1, MMP13, MMRN1, MMS19, MOGAT3, MON1A, MORF4L2, MORN5, MPDZ, MPHOSPH6, MRC2, MRGPRF, MRI1, MROH2A, MROH2B, MRPL50, MRPS28, MRPS30, MS4A12, MSH6, MSX1, MTMR1, MTOR, MTTP, MTX2, MUC12, MUC16, MUC2, MUC5B, MUL1, MX1, MXRA5, MYB, MYBPC2, MYBPC3, MYDGF, MYEF2, MYH11, MYH14, MYL2, MYO15B, MYO5C, MYT1, MYT1L, N4BP2, NANOGNB, NAP1L2, NAV3, NCKAP1L, NCKIPSD, NCOA3, NCOA6, NCS1, NDFIP2, NDST3, NDST4, NECAB2, NEK2, NELFB, NEO1, NETO2, NEXMIF, NFASC, NFATC2, NFKBIL1, NFRKB, NGF, NGFR, NHS, NIBAN1, NIPBL, NKX2-3, NLRP10, NLRP3, NLRP5, NOS1AP, NOS2, NOTCH1, NOTCH2, NOTCH3, NPAP1, NPFFR1, NR4A2, NRAP, NRDE2, NRP1, NSMAF, NT5DC4, NTRK3, NUDT14, NUP133, NUP153, NUP160, NUTM1, NWD1, NYX, OBSCN, ODAD1, OFD1, OGA, OLR1, OR10C1, OR10S1, OR11A1, OR13C2, OR1F1, OR1L3, OR1M1, OR2AP1, OR2C3, OR2H1, OR2L5, OR2T27, OR2T34, OR2T6, OR2W3, OR4C15, OR4K1, OR4K17, OR4N5, OR4S2, OR51M1, OR52E2, OR52J3, OR52R1, OR5AR1, OR5D13, OR5H15, OR5M11, OR7A10, OR8B12, ORC4, OSBPL9, OSR2, OTUB2, OXTR, P2RY8, PABPC3, PACS2, PADI3, PALM2AKAP2, PALM3, PAMR1, PAPPA2, PARD3, PARM1, PARP14, PARP4, PATJ, PATZ1, PCDH11X, PCDH17, PCDH7, PCDHA1, PCDHA4, PCDHA6, PCDHA8, PCDHB14, PCDHB3, PCDHB5, PCDHGC4, PCLO, PCM1, PCSK1N, PCSK5, PCSK9, PCYT1A, PDCD11, PDE2A, PDE4B, PDE4DIP, PDE6C, PDIA4, PDLIM4, PDYN, PDZD4, PDZK1IP1, PDZRN3, PDZRN4, PELP1, PER1, PFKP, PGC, PGLYRP2, PGM2L1, PGR, PHACTR2, PHACTR4, PHF21B, PHKB, PHLDB1, PHRF1, PHYHIP, PIAS1, PIEZO1, PIEZO2, PIGR, PIK3AP1, PIK3CG, PIWIL1, PIWIL3, PJA1, PKD2, PKDREJ, PKHD1L1, PKP2, PKP4, PLA2G4C, PLAC8, PLAGL2, PLCB2, PLCD3, PLCG1, PLCH2, PLD5, PLEC, PLEKHA6, PLEKHG4B, PLEKHG6, PLEKHH2, PLEKHS1, PLG, PLPPR4, PLXNA1, PMEL, PNPLA7, POFUT3, POLG, POLG2, POLR1C, POM121L12, POP5, POSTN, POU5F2, POU6F2, PPFIA2, PPIP5K2, PPP1R13L, PPP1R16A, PPP1R17, PPP1R18, PPP1R3A, PPP1R9A, PRDM10, PRDM16, PREX1, PREX2, PRKAA2, PRKDC, PRPF19, PRPF31, PRR30, PRR35, PRRC2C, PRRT2, PRSS38, PSD3, PSMA4, PTCH1, PTCHD1, PTPN18, PTPN6, PTPRB, PTPRM, PTPRN2, PTPRQ, PTPRU, PTS, PUM2, PXDN, PXDNL, RAB3IP, RAB7A, RAB8A, RABEP2, RABGEF1, RAD18, RAD9A, RADIL, RAI1, RALGAPA1, RANBP3L, RAPH1, RASGRF1, RASSF1, RASSF8, RAVER2, RBM45, RBM46, RBMXL3, RBPJ, RECK, REM1, REPIN1, RFX5, RGL1, RGS13, RGS18, RGS20, RHEBL1, RIF1, RIMBP2, RIMS2, RNASE10, RND2, RNF103, RNF135, RNF20, RNF216, RNF217, RNF222, ROBO2, ROBO4, ROS1, RP1, RPGRIP1L, RPIA, RPRD2, RPS6KB2, RREB1, RS1, RSBN1L, RSF1, RSPH6A, RSPO2, RTF1, RTF2, RTL3, RTL9, RTN1, RTN4IP1, RUNX1T1, RXFP2, RYR1, RYR3, SACS, SAMD9, SBF2, SCARA5, SCN10A, SCN11A, SCN1A, SCN3A, SCN7A, SCN9A, SCRIB, SCUBE3, SDK2, SDR42E1, SDR9C7, SEC14L3, SEC14L4, SEC14L5, SEC24C, SEC63, SERPINA10, SERPINA12, SERPINA4, SETD1A, SETD1B, SETDB2, SF3A3, SF3B1, SGCZ, SGPL1, SGSM2, SH2B1, SH3KBP1, SHANK1, SHANK2, SHANK3, SHBG, SHC2, SHROOM4, SI, SIAE, SIGLEC8, SIGLECL1, SIN3A, SKIC2, SLC10A6, SLC12A1, SLC12A5, SLC14A1, SLC16A6, SLC17A9, SLC20A1, SLC22A3, SLC25A25, SLC26A5, SLC27A3, SLC2A10, SLC2A5, SLC30A6, SLC38A10, SLC39A12, SLC39A8, SLC41A3, SLC44A4, SLC44A5, SLC45A1, SLC47A1, SLC4A10, SLC4A5, SLC5A8, SLC6A2, SLCO1C1, SLCO3A1, SLFN11, SLFN12L, SLK, SMAD6, SMS, SMYD1, SNAI1, SNAPC4, SNCG, SNRNP48, SNRPN, SNTN, SNX31, SOCS7, SOS2, SP3, SP7, SPAM1, SPATA21, SPATA31E1, SPATA31F1, SPATA31H1, SPG21, SPHKAP, SPIRE1, SPMIP4, SPOCD1, SPRR2G, SPTB, SPTBN5, SRP68, SRRD, SRRM5, SRSF11, SSTR2, ST8SIA6, STAB2, STAG1, STEAP1, STEAP1B, STEAP3, STK11, STK24, STMN4, STOML3, STOX2, SUCO, SUGP1, SUPT6H, SWT1, SYK, SYNE2, SYNE3, SYPL1, SYT14, SYT17, SYT3, SYT7, SYTL1, TACC3, TAF1B, TAF1C, TAFA5, TANK, TAPT1, TASOR, TASOR2, TBL3, TBX2, TBX22, TCEAL4, TCF20, TCF25, TCF3, TCTN3, TDP2, TDRD1, TDRD12, TDRD6, TDRD7, TEDC1, TEKT4, TENM3, TENT5B, TET3, TEX10, TEX15, TFAP2E, TFCP2L1, TFRC, TGIF2, TGM2, THBS2, THBS3, THOC1, THRB, THSD7B, TIAM2, TIMELESS, TJP1, TKT, TLCD5, TLR7, TMC4, TMC5, TMED8, TMEM106B, TMEM132D, TMEM168, TMEM247, TMEM52B, TMEM79, TMF1, TMPRSS12, TMPRSS15, TMPRSS2, TMPRSS5, TNFRSF8, TNKS2, TNR, TNRC18, TNXB, TONSL, TOP2A, TOP6BL, TOPAZ1, TPGS1, TPP2, TPSAB1, TPTE, TRAM2, TRANK1, TRHDE, TRIM15, TRIM3, TRIM31, TRIM42, TRIM46, TRIM7, TRIP12, TRMT10A, TRMT44, TRPM7, TRPS1, TSC22D1, TSC22D2, TSHZ3, TSPOAP1, TSSC4, TSSK1B, TSSK2, TTC28, TTC7A, TTF1, TTL, TTLL10, TTLL11, TTLL12, TTLL4, TTN, TTYH2, TUBA1A, TUBB3, UBE2E3, UBE3D, UBR1, UBR2, UBR4, UGGT2, UNC13C, UPB1, UPF1, USH2A, USP10, USP28, USP37, USP42, USP9Y, UTP20, UTRN, VARS2, VCAN, VIP, VLDLR, VN1R4, VPS13B, VPS13C, VPS50, VPS72, VSIG1, VSIG4, VSX2, VWA1, VWA3B, WASF3, WBP2NL, WDR26, WDR35, WDR49, WDR64, WDR77, WDR87, WDR90, WDR93, WDR97, WFS1, WIZ, WNK2, WNT9B, WRN, WWC3, XIRP2, XKR4, XPNPEP2, YAE1, YLPM1, ZBED8, ZBP1, ZBTB39, ZC3H13, ZC3H18, ZC3H7B, ZCCHC2, ZDHHC13, ZDHHC3, ZFHX2, ZFHX3, ZFP90, ZFYVE26, ZGRF1, ZHX1, ZIC3, ZIC4, ZIM2, ZNF114, ZNF142, ZNF17, ZNF184, ZNF189, ZNF207, ZNF229, ZNF317, ZNF326, ZNF331, ZNF341, ZNF347, ZNF366, ZNF407, ZNF425, ZNF44, ZNF469, ZNF507, ZNF568, ZNF629, ZNF667, ZNF678, ZNF684, ZNF688, ZNF689, ZNF703, ZNF71, ZNF724, ZNF728, ZNF783, ZNF787, ZNF800, ZNF804B, ZNRF1, ZPLD1, ZRANB2, ZSWIM5
